Gene lists read by software from the paper's tables and supplementary files (Rummagene). Names were converted to human gene symbols, whatever the organism studied; row order is not kept.

Genes (327): ABHD4, ACOT2, ACP3, ACVRL1, ADAM28, ADAMTS5, ADAMTSL4, ADCY7, ADGRG5, ADPRH, AFF1, AKNA, AMPD2, ANKH, ANPEP, ANXA1, AOAH, APBB1IP, APOL1, ARFGEF3, ARMH1, ATP10A, B2M, BANK1, BARX1, BCL9, BCOR, BEND5, BIK, BTG2, C11orf68, CAPN2, CCDC106, CD109, CD244, CD300A, CD70, CD82, CDH2, CDKN2A, CFH, CHST2, CKB, CKM, CNRIP1, COL1A2, COL23A1, COL9A2, CPXM1, CRYBG1, CSRNP1, CSTF2T, CTSS, CUL1, CXCL11, CXXC5, CYLD, CYTH4, CYTIP, DAB2, DAPP1, DEF6, DHX58, DIPK2A, DIRAS3, DLL1, DLX3, DLX4, DNASE2, DNER, DSC2, DTX3L, DTX4, DUSP4, DUSP6, EEF1A2, EGLN1, EIF2AK2, EMB, EMILIN1, EMP3, ENO2, EOMES, EPSTI1, ERAP2, ETS1, EVA1B, FAH, FERMT2, FEZ1, FGD3, FGR, FLT3, FMNL1, FRY, FSCN1, FZD1, FZD6, GAB2, GALNT12, GASK1B, GATA2, GBP2, GCA, GCLC, GJA1, GLRX, GMPR, GNG11, GPRASP2, GPX7, GRIN2D, H1-0, HENMT1, HERC5, HLA-A, HLA-C, HLA-E, HLA-F, HSPA1A, HSPA6, HSPB6, ICAM3, IFI30, IFI44, IFI44L, IFIT1, IFIT2, IFIT5, IFITM1, IFITM3, IFNGR1, IGFBP3, IGFBP5, IQSEC2, IRS1, ITGB7, ITM2C, ITPR3, JAG2, JAK2, JUN, KAT2B, KCNMB1, KLF13, KLF4, KLHL3, KRT18, LGALS3, LGALS9, LIMD1, LMO2, LMO4, LPL, LRG1, LSP1, LTBP3, LYL1, LYZ, MAFB, MAGEB2, MANBA, MBOAT7, MDFIC, ME3, MEST, MTMR1, MTMR11, MYO1B, NAGK, NAV3, NCAM2, NCF2, NDRG1, NEXN, NFE2, NGFR, NHERF1, NHSL3, NINJ1, NOD2, NQO1, NREP, NRN1, OAS1, OPN3, OSMR, PARD6A, PARP12, PARP14, PARP9, PDE1B, PDGFA, PDGFC, PDLIM4, PERP, PFKFB4, PFN2, PHLDA1, PIK3IP1, PIP4P2, PLAU, PLD4, PLEKHA2, PLEKHA5, PLEKHG4, PLEKHO1, PLGRKT, PLIN2, PLP2, PLXDC2, PNMA5, PPFIA4, PPM1M, PPP1R16B, PRAM1, PRDM8, PREX1, PSMB8, PTGER4, PTGS2, PTK7, PTMS, PTPRU, RAB11FIP1, RAB13, RAB8B, RALGAPA2, RAP2B, RCOR2, RCSD1, RFTN1, RGS2, RHBDF1, RIN2, RNASET2, RNF145, ROGDI, RPP25, RSAD2, S100A8, S100A9, S100P, SAMD9L, SCAMP5, SCARB2, SERPINB2, SERPINB8, SERPINB9, SERPINF1, SERTAD1, SFRP2, SGMS1, SH2D3C, SHISA5, SIAE, SIDT1, SLC12A3, SLC12A6, SLC39A4, SLC40A1, SLFN5, SLPI, SMARCA2, SP100, SPINT1, SPOCK1, SQOR, ST8SIA4, STAG3, STAP1, STAT5A, STX7, SULF2, SYNGR3, SYS1, TAF7, TAGAP, TAL1, TCN1, TCTA, TENT5A, TGFA, TGFB1I1, TGFBI, TGFBR2, TGIF1, THBD, TIMP3, TM7SF2, TMEM263, TMEM47, TMT1A, TNFRSF1B, TNFSF10, TNFSF13B, TNIK, TP53INP1, TPM2, TPM4, TPMT, TRAM1, TRIB2, TRIM8, TRIM9, TRIO, TSPAN14, TUBA4A, UBE2L6, UGT8, VASP, VAT1L, VLDLR, WBP1L, WDFY1, WDR91, XYLT1, ZBTB38, ZBTB47, ZBTB7B, ZFP36L1, ZMIZ1, ZNF274, ZNF385A, ZNF395, ZNF503, ZYX
Column: 13059_2014_406_MOESM5_ESM.xls-Supp_Dataset_4-SUPPLEMENTARY_DATASET_4_Split_WIMSi_336

Genes (329): ABHD4, ACOT2, ACP3, ACVRL1, ADAM28, ADAMTS5, ADAMTSL4, ADCY7, ADGRG5, ADPRH, AFF1, AKNA, AMPD2, ANKH, ANPEP, ANXA1, AOAH, APBB1IP, APOL1, ARFGEF3, ARMH1, ATP10A, B2M, BACC1, BANK1, BARX1, BCL9, BCOR, BEND5, BIK, BTG2, C11orf68, CAPN2, CCDC106, CD109, CD244, CD300A, CD70, CD82, CDH2, CDKN2A, CFH, CHST2, CKB, CKM, CLEC5A, CNRIP1, COL1A2, COL23A1, COL9A2, CPXM1, CSRNP1, CSTF2T, CTSS, CUL1, CXCL11, CXXC5, CYLD, CYTH4, CYTIP, DAB2, DAPP1, DBNDD2, DEF6, DHX58, DIPK2A, DIRAS3, DLL1, DLX3, DLX4, DNASE2, DNER, DSC2, DTX3L, DTX4, DUSP4, DUSP6, EEF1A2, EGLN1, EIF2AK2, EMB, EMILIN1, EMP3, ENO2, EOMES, EPSTI1, ERAP2, ETS1, EVA1B, FAH, FERMT2, FEZ1, FGD3, FGR, FLT3, FMNL1, FRY, FSCN1, FZD1, FZD6, GAB2, GALNT12, GASK1B, GATA2, GBP2, GCA, GCLC, GJA1, GLRX, GMPR, GNG11, GPRASP2, GPX7, GRIN2D, H1-0, HENMT1, HERC5, HLA-A, HLA-C, HLA-E, HLA-F, HSPA1A, HSPA6, HSPB6, ICAM3, IFI30, IFI44, IFI44L, IFIT1, IFIT2, IFIT5, IFITM1, IFITM3, IFNGR1, IGFBP3, IGFBP5, IQSEC2, IRS1, ITGB7, ITM2C, ITPR3, JAG2, JAK2, JUN, KAT2B, KCNMB1, KLF13, KLF4, KLHL3, LGALS3, LGALS9, LIMD1, LIX1L, LMO2, LMO4, LPL, LRG1, LSP1, LTBP3, LYL1, LYZ, MAFB, MAGEB2, MANBA, MBOAT7, MDFIC, ME3, MEST, MTMR1, MTMR11, MYO1B, NAGK, NAV3, NCAM2, NCF2, NDRG1, NEXN, NFE2, NGFR, NHERF1, NHSL3, NINJ1, NOD2, NQO1, NREP, NRN1, OAS1, OPN3, OSMR, PARD6A, PARP12, PARP14, PARP9, PDE1B, PDGFA, PDGFC, PDLIM4, PERP, PFKFB4, PFN2, PHLDA1, PIK3IP1, PIP4P2, PLAU, PLD4, PLEKHA2, PLEKHA5, PLEKHG4, PLEKHO1, PLGRKT, PLIN2, PLP2, PLXDC2, PNMA5, PPFIA4, PPM1M, PPP1R16B, PRAM1, PRDM8, PREX1, PSMB8, PSMB9, PTGER4, PTGS2, PTK7, PTMS, PTPRU, RAB11FIP1, RAB13, RAB8B, RALGAPA2, RAP2B, RCOR2, RCSD1, RFTN1, RGS2, RHBDF1, RIN2, RNASET2, RNF145, ROGDI, RPP25, RSAD2, S100A8, S100A9, S100P, SAMD9L, SCAMP5, SCARB2, SERPINB2, SERPINB8, SERPINB9, SERPINF1, SERTAD1, SFRP2, SGMS1, SH2D3C, SHISA5, SIAE, SIDT1, SLC12A3, SLC12A6, SLC39A4, SLC40A1, SLFN5, SLPI, SMARCA2, SP100, SPINT1, SPOCK1, SQOR, ST8SIA4, STAG3, STAP1, STAT5A, STX7, SULF2, SYNGR3, TAF7, TAGAP, TAL1, TCN1, TCTA, TENT5A, TGFA, TGFB1I1, TGFBI, TGFBR2, THBD, TIMP3, TM7SF2, TMEM263, TMEM47, TMT1A, TNFRSF1B, TNFSF10, TNFSF13B, TNIK, TP53INP1, TPM2, TPM4, TPMT, TRAM1, TRIB2, TRIM8, TRIM9, TRIO, TSPAN14, TUBA4A, TXNIP, UBE2L6, UGT8, VASP, VAT1L, VLDLR, WBP1L, WDFY1, WDR91, XYLT1, ZBTB38, ZBTB47, ZBTB7B, ZFP36L1, ZMIZ1, ZNF274, ZNF385A, ZNF395, ZNF503, ZYX
Column: 13059_2014_406_MOESM5_ESM.xls-Supp_Dataset_4-Unnamed_1

Genes (153): ACP3, ACVRL1, ADAMTS5, ADCY7, ADGRG5, ADPRH, ANPEP, ANXA1, AOAH, APOL1, ARMH1, ATP10A, BARX1, BCL9, BCOR, BEND5, CAPN2, CD300A, CDH2, CFH, CKB, CKM, CNRIP1, COL1A2, CPXM1, CSRNP1, CSTF2T, CUL1, CXCL11, CYTH4, DAB2, DAPP1, DEF6, DHX58, DIRAS3, DLX3, DNASE2, DNER, DSC2, DTX3L, EEF1A2, EGLN1, ENO2, EPSTI1, ETS1, EVA1B, FGD3, FGR, FSCN1, FZD6, GALNT12, GASK1B, GATA2, GBP2, GCLC, GJA1, GNG11, GPRASP2, GPX7, H1-0, HLA-A, HLA-C, HLA-F, HSPA1A, HSPA6, HSPB6, ICAM3, IFI44, IFI44L, IFITM1, IFITM3, IGFBP3, IGFBP5, IQSEC2, IRS1, ITGB7, ITM2C, ITPR3, KLHL3, KRT18, LGALS9, LIMD1, LRG1, LSP1, LTBP3, LYZ, MAFB, MAGEB2, MDFIC, MEST, MYO1B, NCAM2, NCF2, NGFR, NHSL3, NOD2, OAS1, OSMR, PARD6A, PARP12, PDE1B, PDGFA, PDLIM4, PIK3IP1, PLAU, PLD4, PLEKHG4, PLEKHO1, PLXDC2, PNMA5, PPFIA4, PPM1M, PPP1R16B, PRAM1, PRDM8, PTK7, RAB13, RSAD2, S100A8, S100A9, S100P, SCAMP5, SERPINB2, SERPINB8, SERPINF1, SH2D3C, SHISA5, SIAE, SLC12A3, SLC39A4, SLFN5, SLPI, SPINT1, SPOCK1, STAG3, STAP1, STAT5A, TAF7, TCN1, TGFB1I1, TGFBI, TGFBR2, TGIF1, TMEM47, TPM2, TPM4, TRIM9, UGT8, VAT1L, WBP1L, ZBTB38, ZNF274, ZNF385A
Column: 13059_2014_406_MOESM5_ESM.xls-Supp_Dataset_5-SUPPLEMENTARY_DATASET_5_Overlap_157

Genes (152): ACP3, ACVRL1, ADAMTS5, ADCY7, ADGRG5, ADPRH, ANPEP, ANXA1, AOAH, APOL1, ARMH1, ATP10A, BARX1, BCL9, BCOR, BEND5, CAPN2, CD300A, CDH2, CFH, CKB, CKM, CLEC5A, CNRIP1, COL1A2, CPXM1, CSRNP1, CSTF2T, CUL1, CXCL11, CYTH4, DAB2, DAPP1, DEF6, DHX58, DIRAS3, DLX3, DNASE2, DNER, DSC2, DTX3L, EEF1A2, EGLN1, ENO2, EPSTI1, ETS1, EVA1B, FGD3, FGR, FSCN1, FZD6, GALNT12, GASK1B, GATA2, GBP2, GCLC, GJA1, GNG11, GPRASP2, GPX7, H1-0, HLA-A, HLA-C, HLA-F, HSPA1A, HSPA6, HSPB6, ICAM3, IFI44, IFI44L, IFITM1, IFITM3, IGFBP3, IGFBP5, IQSEC2, IRS1, ITGB7, ITM2C, ITPR3, KLHL3, LGALS9, LIMD1, LRG1, LSP1, LTBP3, LYZ, MAFB, MAGEB2, MDFIC, MEST, MYO1B, NCAM2, NCF2, NGFR, NHSL3, NOD2, OAS1, OSMR, PARD6A, PARP12, PDE1B, PDGFA, PDLIM4, PIK3IP1, PLAU, PLD4, PLEKHG4, PLEKHO1, PLXDC2, PNMA5, PPFIA4, PPM1M, PPP1R16B, PRAM1, PRDM8, PTK7, RAB13, RSAD2, S100A8, S100A9, S100P, SCAMP5, SERPINB2, SERPINB8, SERPINF1, SH2D3C, SHISA5, SIAE, SLC12A3, SLC39A4, SLFN5, SLPI, SPINT1, SPOCK1, STAG3, STAP1, STAT5A, TAF7, TCN1, TGFB1I1, TGFBI, TGFBR2, TMEM47, TPM2, TPM4, TRIM9, UGT8, VAT1L, WBP1L, ZBTB38, ZNF274, ZNF385A
Column: 13059_2014_406_MOESM5_ESM.xls-Supp_Dataset_5-Unnamed_1

Genes (251): ABHD4, ACTR1B, ADAM28, ADCY7, ADGRG5, ADPRH, ALCAM, AMPD2, ANKH, ANPEP, ANTXR2, ANXA1, AOAH, APBB1IP, ARHGAP25, ARHGEF3, ARID5B, ARMH1, BANK1, BCL9, BEND5, BHLHE40, BIRC6, BLVRA, BMF, C8orf33, CARS2, CASP4, CCDC69, CCNH, CD109, CD244, CD300A, CD82, CDCA7, CDH2, CDK18, CEP162, CFH, CHST2, CMBL, CPXM1, CRYBG1, CSRNP1, CTCF, CTTNBP2NL, CUL1, CXXC5, CYTIP, DAAM1, DAB2, DCHS1, DDX39A, DEF6, DHX58, DIPK2A, DPY19L2, DTX3L, DUSP6, EBP, EDEM2, EIF4A2, EIF5, EMILIN1, ENC1, EPSTI1, ERAP2, ERG, ETS1, FAH, FGD3, FGFR1, FGR, FMNL1, FRY, FUCA1, FURIN, FYTTD1, FZD6, GAB2, GALNT12, GASK1B, GATA2, GBP2, GBP3, GCA, GCLC, GCNT1, GLRX, GMPR, GPX7, GSN, H1-0, H1-2, HACD4, HENMT1, HERC6, HLA-A, HLA-C, HLA-E, HLA-F, HSPA1A, ICAM3, IFI30, IFI44, IFIH1, IFIT5, IFITM1, IFITM3, IKZF1, IL16, ITPR3, KIAA1549, KLHL3, LGALS3BP, LGALS9, LIG3, LIMA1, LMBR1L, LMF1, LMO2, LMO4, LRBA, LSP1, LTBP3, MANBA, MAP3K12, MBOAT7, MDFIC, MDN1, ME3, MEST, MIDEAS, MSRB3, MTMR1, MTSS2, MYD88, MYO1B, NAGK, NCF2, NCOA7, NEU1, NFE2, NHERF1, NINJ2, NOD2, NPC2, NSD1, NUP153, ODC1, PAPSS1, PARP12, PARP9, PDGFC, PDGFD, PDLIM1, PIK3IP1, PLCG2, PLEKHA5, PLEKHG4, PLEKHO1, PLXDC2, PLXND1, PNN, POLE, PPM1M, PPP1R16B, PRAM1, PRDM8, PSME1, PTGER2, PTGER4, PTK7, QSOX2, RAB5B, RAI1, RALGAPA2, RAP2B, RBM28, RBM4B, RBM5, RCBTB2, RCSD1, RFTN1, RIN3, RNF130, RNF213, ROGDI, RSAD2, RUNX3, SERPINB9, SERPINF1, SGMS1, SH2D3C, SIDT1, SIL1, SIPA1L3, SLA, SLC12A6, SLC17A9, SLC1A3, SLC39A4, SLC40A1, SLC46A3, SMAD1, SMAP2, SMARCA2, SMARCA4, SP100, SPARC, SPATS2L, SPINT1, SPNS3, SRM, STAB1, STAP1, STAT2, STAT5A, TAF7, TAL1, TAP1, TASOR2, TBCD, TCOF1, TENT5A, TFRC, TGIF1, TIPARP, TNIK, TPMT, TRAF5, TRIO, TUBA4A, UBE2L6, UBXN11, UNK, USP36, UTP20, WNK1, XPC, XPO4, XYLT1, ZBTB38, ZCCHC2, ZDHHC2, ZEB1, ZFP36L1, ZMIZ1, ZNF274, ZNF395, ZNF609
Column: 13059_2014_406_MOESM5_ESM.xls-Supp_Dataset_6-SUPPLEMENTARY_DATASET_6_HSPC_AML_Expr_both_Down_259

Genes (256): ABHD4, ACACA, ACTR1B, ADAM28, ADCY7, ADGRG5, ADPRH, ALCAM, AMPD2, ANKH, ANPEP, ANTXR2, ANXA1, AOAH, APBB1IP, ARHGAP25, ARHGEF3, ARID5B, BACC1, BANK1, BCL9, BEND5, BHLHE40, BIRC6, BLVRA, BMF, C8orf33, CARS2, CASP4, CCDC69, CCNH, CD109, CD244, CD300A, CD82, CDCA7, CDH2, CDK18, CEP162, CFH, CHST2, CLEC5A, CMBL, CPXM1, CSRNP1, CTCF, CTTNBP2NL, CUL1, CUX1, CXXC5, CYTIP, DAAM1, DAB2, DCHS1, DDX39A, DEF6, DHX58, DIPK2A, DPY19L2, DTX3L, DUSP6, EBP, EDEM2, EIF4A2, EIF5, EMILIN1, ENC1, EPSTI1, ERAP2, ERG, ETS1, FAH, FGD3, FGFR1, FGR, FMNL1, FRY, FUCA1, FURIN, FYTTD1, FZD6, GAB2, GALNT12, GASK1B, GATA2, GBP2, GBP3, GCA, GCLC, GCNT1, GLRX, GMPR, GPX7, GSN, H1-0, H1-2, HACD4, HENMT1, HERC6, HLA-A, HLA-C, HLA-E, HLA-F, HSPA1B, ICAM3, IFI30, IFI44, IFIH1, IFIT5, IFITM1, IFITM3, IKZF1, IL16, ITPR3, KIAA1549, KLHL3, LGALS3BP, LGALS9, LIG3, LIMA1, LIX1L, LMBR1L, LMF1, LMO2, LMO4, LRBA, LSP1, LTBP3, MANBA, MAP3K12, MBOAT7, MDFIC, MDN1, ME3, MEST, MIDEAS, MSRB3, MTMR1, MTSS2, MYD88, MYO1B, NAGK, NCF2, NCOA7, NEU1, NFE2, NHERF1, NINJ2, NOD2, NPC2, NSD1, NUP153, ODC1, PAPSS1, PARP12, PARP9, PDGFC, PDGFD, PDLIM1, PIK3IP1, PLCG2, PLEKHA5, PLEKHG4, PLEKHO1, PLXDC2, PLXND1, PNN, POLE, PPM1M, PPP1R16B, PRAM1, PRDM8, PSMB9, PSME1, PTGER2, PTGER4, PTK7, QSOX2, RAB5B, RAI1, RALGAPA2, RAP2B, RBM28, RBM4B, RBM5, RCBTB2, RCSD1, RFTN1, RIN3, RNF130, RNF213, ROGDI, RSAD2, RUNX3, SERPINB9, SERPINF1, SGMS1, SH2D3C, SIDT1, SIL1, SIPA1L3, SLA, SLC12A6, SLC17A9, SLC1A3, SLC39A4, SLC40A1, SLC46A3, SMAD1, SMAP2, SMARCA2, SMARCA4, SMIM3, SP100, SPARC, SPINT1, SPNS3, SRM, STAB1, STAP1, STAT2, STAT5A, TAF7, TAL1, TAP1, TASOR2, TBCD, TCOF1, TENT5A, TFRC, TGIF1, TIPARP, TLR9, TNIK, TPMT, TRAF5, TRIO, TUBA4A, UBE2L6, UBXN11, UNK, USP36, UTP20, WNK1, XPC, XPO4, XYLT1, ZBTB38, ZCCHC2, ZDHHC2, ZEB1, ZFP36L1, ZMIZ1, ZNF274, ZNF395, ZNF609
Column: 13059_2014_406_MOESM5_ESM.xls-Supp_Dataset_6-Unnamed_1

Genes (83): ADCY7, ADGRG5, ADPRH, ANPEP, ANXA1, AOAH, ARHGEF3, ARMH1, BCL9, BEND5, BLVRA, BMF, CD300A, CDH2, CFH, CPXM1, CSRNP1, CUL1, DAB2, DEF6, DHX58, DTX3L, EBP, EPSTI1, ETS1, FGD3, FGFR1, FGR, FURIN, FZD6, GALNT12, GASK1B, GATA2, GBP2, GCLC, GPX7, GSN, H1-0, HLA-A, HLA-C, HLA-F, HSPA1A, ICAM3, IFI44, IFITM1, IFITM3, IL16, ITPR3, KLHL3, LGALS3BP, LGALS9, LIMA1, LSP1, LTBP3, MDFIC, MEST, MYO1B, NCF2, NOD2, PARP12, PIK3IP1, PLEKHG4, PLEKHO1, PLXDC2, PPM1M, PPP1R16B, PRAM1, PRDM8, PSME1, PTK7, RCBTB2, RSAD2, SERPINF1, SH2D3C, SLA, SLC39A4, SPINT1, STAP1, STAT5A, TAF7, TGIF1, ZBTB38, ZNF274
Column: 13059_2014_406_MOESM5_ESM.xls-Supp_Dataset_7-SUPPLEMENTARY_DATASET_7_Overlap_84

Genes (83): ADCY7, ADGRG5, ADPRH, ANPEP, ANXA1, AOAH, ARHGEF3, BCL9, BEND5, BLVRA, BMF, CD300A, CDH2, CFH, CLEC5A, CPXM1, CSRNP1, CUL1, DAB2, DEF6, DHX58, DTX3L, EBP, EPSTI1, ETS1, FGD3, FGFR1, FGR, FURIN, FZD6, GALNT12, GASK1B, GATA2, GBP2, GCLC, GPX7, GSN, H1-0, HLA-A, HLA-C, HLA-F, HSPA1B, ICAM3, IFI44, IFITM1, IFITM3, IL16, ITPR3, KLHL3, LGALS3BP, LGALS9, LIMA1, LSP1, LTBP3, MDFIC, MEST, MYO1B, NCF2, NOD2, PARP12, PIK3IP1, PLEKHG4, PLEKHO1, PLXDC2, PPM1M, PPP1R16B, PRAM1, PRDM8, PSME1, PTK7, RCBTB2, RSAD2, SERPINF1, SH2D3C, SLA, SLC39A4, SPINT1, STAP1, STAT5A, TAF7, TGIF1, ZBTB38, ZNF274
Column: 13059_2014_406_MOESM5_ESM.xls-Supp_Dataset_7-Unnamed_1

Genes (392): ABRACL, ACP3, ACVRL1, ADAMTS5, ADAMTSL4, ADAR, ADGRA2, ADNP2, ADSS1, AGPAT3, AKR7A2, ALDH1L2, ALOX5AP, ALPK3, ALYREF, ANAPC1, ANLN, AP1S2, APAF1, APCDD1, APLN, ARFGEF3, ARHGAP11A, ARHGAP18, ARHGAP44, ARHGEF16, ARHGEF40, ARL8A, ARPC5, ASPM, ASPNAT, ASS1, ATAD2, ATF5, AZU1, BARX1, BLM, BMP8B, BNIP3, BRI3, BRIP1, BST2, BTBD2, BUB1B, C18orf32, C4orf33, CA2, CAMK1D, CAMSAP1, CAPG, CAPN2, CCDC106, CCDC127, CCNA2, CCND1, CCNF, CCR2, CD36, CD70, CD86, CDC20, CDC25A, CDC42EP1, CDC42EP4, CDC50A, CDKN1A, CDKN2A, CDKN2C, CELSR1, CGNL1, CHI3L1, CHMP5, CIP2A, CKAP4, CKB, CMTM6, CMYA5, CNDP2, CNOT12, CNR1, COL15A1, COL23A1, CPLX1, CPM, CPNE8, CST3, CSTA, CTNNAL1, CTSB, CYBB, CYBRD1, CYTH4, DDIAS, DDX21, DECR1, DENND1A, DLX3, DLX4, DMXL2, DOCK6, DSC2, DUSP4, DYNC2H1, EEF1A1, EEF1A2, EIF4A3, EOMES, EPAS1, EPB41L2, EPHB4, EVI2A, EXOC3, FAM20C, FANCD2, FANCI, FCGR2B, FEZ1, FN1, FOXM1, FOXP4, FZD1, G0S2, GAA, GABARAP, GAL, GAMT, GDF1, GINS1, GJC1, GNG11, GNG4, GPR84, GRN, GTF2H3, GTF2IRD1, H2AZ1, HAL, HDAC9, HELZ2, HERPUD1, HEXB, HINT3, HK2, HLX, HOXA13, HPSE, HSD11B1, HSD17B11, HTATIP2, IARS2, ID1, ID3, IFI27, IFI35, IFI6, IFNGR1, IFNGR2, IFRD1, IL17RA, IL7R, IPCEF1, IPO11, IQSEC2, IRF5, IRS1, IRS2, ISL2, ITGA7, JAG1, JMJD4, JUNB, KATNAL2, KCNE3, KCNK13, KCTD12, KIF11, KIF14, KIF15, KIF1C, KLF13, KLHL18, KPNA2, LAP3, LAT, LGALS1, LIN54, LMNA, LPXN, LRG1, LRP1, LY6E, MAD1L1, MAD2L1, MAP2K1, MCEMP1, MELK, METTL8, MGMT, MKX, MMP2, MNDA, MOCOS, MOSPD3, MRAS, MS4A6A, MST1, MTCL2, MTMR11, MYBL2, NACC2, NAV3, NCAM2, NCAPD3, NCAPG, NCAPG2, NCR3LG1, NCS1, NDRG1, NDUFA8, NEFH, NEIL3, NETO2, NEXN, NFKBIE, NHERF2, NIPBL, NIPSNAP1, NOM1, NPAS1, NQO1, NUCKS1, NUSAP1, NXN, OPLAH, ORC6, OSMR, OSR2, OSTF1, OSTM1, P2RY2, P4HA1, PA2G4, PARP10, PBK, PCYOX1, PDK1, PDLIM4, PDYN, PERP, PFKFB4, PGBD5, PHF10, PLA2G4A, PLAG1, PLD6, PLK1, PLOD1, PLPPR3, POLD4, POLR3G, POLR3GL, POP1, POP7, POPDC1, PPFIA4, PPFIBP2, PPM1E, PRR11, PSAT1, PTPRU, PUS7, PYCR3, QSOX1, RAB27A, RAB6B, RASGRP2, RECQL4, RET, RFC3, RFWD3, RGS16, RHBDF1, RHPN2, RIF1, RNASE1, RNASET2, RNH1, RPS27L, RRM1, RRM2, RRM2B, RRP7A, RXFP1, S100A11, SACK1H, SAE1, SAMD9, SAMHD1, SASH1, SATB1, SATB2, SCPEP1, SDC2, SDCBP, SEMA3A, SERPINB8, SGCB, SGSH, SH3PXD2B, SHISA5, SLAIN1, SLC16A1, SLC25A24, SLC35A1, SLC37A2, SLC39A13, SLC39A14, SLC66A1, SLC6A8, SLC7A2, SLC8A1, SLIRP, SNAI3, SNX10, SORD, SPATA6, SPIRE1, SPOCK1, SPTLC2, SRPK1, STARD4, STAT1, STING1, STK38L, SYS1, TACC3, TANGO6, TCTN1, TEAD4, TESC, TFDP1, TFEB, TGFA, TGFBR1, THBD, THRAP3, TICRR, TIMP3, TLR2, TMEM167A, TMEM47, TMEM65, TMSB4X, TNFAIP8, TNFRSF10D, TNFRSF1B, TNFSF10, TNPO1, TOR4A, TPCN1, TRAM1, TRAP1, TREM2, TRIM21, TRIP13, TRMT1L, TYMP, TYSND1, UGT8, UNC5B, UNCX, USP13, USP18, UTP23, VASP, VAV2, VCAN, VKORC1L1, VLDLR, WBP1L, WDFY1, WDR27, WDR36, WDR91, WNT3, ZBTB2, ZBTB47, ZBTB7B, ZNF282, ZNF438, ZNF503, ZNF629
Column: 13059_2014_406_MOESM5_ESM.xls-Supp_Dataset_8-SUPPLEMENTARY_DATASET_8_HSPC_AML_Expr_both_Up_410

Genes (404): ABRACL, ACP3, ACVRL1, ADAMTS5, ADAMTSL4, ADAR, ADGRA2, ADNP2, ADSS1, AGPAT3, AKR7A2, ALDH1L2, ALOX5AP, ALPK3, ALYREF, ANAPC1, ANLN, AP1S2, APAF1, APCDD1, APLN, ARFGEF3, ARHGAP11A, ARHGAP18, ARHGAP44, ARHGEF16, ARL8A, ARPC5, ASPM, ASPNAT, ASS1, ATAD2, ATF5, AZU1, BARX1, BLM, BMP8B, BNIP3, BRI3, BRIP1, BST2, BTBD2, BUB1B, C18orf32, C4orf33, CA2, CAMK1D, CAMSAP1, CAPG, CAPN2, CCDC106, CCDC127, CCL5, CCNA2, CCND1, CCNF, CCPG1, CCR2, CD36, CD70, CD86, CDC20, CDC25A, CDC42EP1, CDC42EP4, CDC50A, CDKN1A, CDKN2A, CDKN2C, CELSR1, CES1, CGNL1, CHI3L1, CHMP5, CIP2A, CKAP4, CKB, CMTM6, CMYA5, CNDP2, CNOT12, CNR1, COL15A1, COL23A1, CPLX1, CPM, CPNE8, CST3, CSTA, CTNNAL1, CTSB, CYBB, CYBRD1, CYTH4, DBNDD2, DCANP1, DDIAS, DDX21, DECR1, DENND1A, DLX3, DLX4, DMXL2, DOCK6, DSC2, DUSP4, DYNC2H1, EEF1A1, EEF1A2, EIF4A3, EOMES, EPAS1, EPB41L2, EPHB4, EVI2A, EXOC3, FAM20C, FANCD2, FANCI, FCGR2B, FEZ1, FN1, FOXM1, FOXP4, FZD1, G0S2, GAA, GABARAP, GAL, GAMT, GDF1, GINS1, GJC1, GNG11, GNG4, GPR84, GRN, GTF2H3, GTF2IRD1, H2AZ1, HAL, HDAC9, HELZ2, HERPUD1, HEXB, HINT3, HK2, HLX, HOXA10, HOXA13, HPSE, HSD11B1, HSD17B11, HTATIP2, IARS2, ID1, ID3, IFI27, IFI35, IFI6, IFNGR1, IFNGR2, IFRD1, IL17RA, IL7R, IPCEF1, IPO11, IQSEC2, IRF5, IRS1, IRS2, ISL2, ITGA7, JAG1, JMJD4, JUNB, KATNAL2, KCNE3, KCNK13, KCTD12, KIF11, KIF14, KIF15, KIF1C, KLF13, KLHL18, KPNA2, LAP3, LAT, LGALS1, LILRA2, LIN54, LMNA, LPXN, LRG1, LRP1, LY6E, MAD1L1, MAD2L1, MAP2K1, MCEMP1, MELK, METTL8, MEX3A, MGMT, MILR1, MKX, MMP2, MNDA, MOCOS, MOSPD3, MRAS, MS4A6A, MST1, MTCL2, MTMR11, MYBL2, NACC2, NAV3, NCAM2, NCAPD3, NCAPG, NCAPG2, NCOA4, NCS1, NDRG1, NDUFA8, NEFH, NEIL3, NETO2, NEXN, NFKBIE, NHERF2, NIPBL, NIPSNAP1, NME4, NOM1, NPAS1, NQO1, NUCKS1, NUSAP1, NXN, OPLAH, ORC6, OSMR, OSR2, OSTF1, OSTM1, P2RY2, P4HA1, PA2G4, PARP10, PBK, PCGF2, PCYOX1, PDK1, PDLIM4, PDYN, PERP, PFKFB4, PGBD5, PHF10, PLA2G4A, PLAG1, PLD6, PLK1, PLOD1, POLD4, POLR3G, POLR3GL, POP1, POP7, POPDC1, PPFIA4, PPFIBP2, PPM1E, PRG2, PRKDC, PRR11, PSAT1, PTPRU, PUS7, PYCR3, QSOX1, RAB27A, RAB6B, RASGRP2, RECQL4, RET, RFC3, RFWD3, RGS16, RHBDF1, RHPN2, RIF1, RNASE1, RNASET2, RNH1, RPS27L, RRM1, RRM2, RRM2B, RRP7A, RXFP1, S100A11, SACK1H, SAE1, SAMD9, SAMHD1, SASH1, SATB1, SATB2, SCPEP1, SDC2, SDCBP, SEMA3A, SERPINB8, SGCB, SGSH, SH3PXD2B, SHISA5, SLAIN1, SLC16A1, SLC25A24, SLC35A1, SLC37A2, SLC39A13, SLC39A14, SLC66A1, SLC6A8, SLC7A2, SLC8A1, SLIRP, SNAI3, SNX10, SORD, SPATA6, SPIRE1, SPOCK1, SPTLC2, SRPK1, STARD4, STAT1, STING1, STK38L, TACC3, TANGO6, TCTN1, TEAD4, TESC, TFDP1, TFEB, TGFA, TGFBR1, THBD, THRAP3, TICRR, TIMP3, TLR2, TMEM167A, TMEM47, TMEM65, TMSB4X, TNF, TNFAIP8, TNFRSF10D, TNFRSF1B, TNFSF10, TNPO1, TOR4A, TPCN1, TRAM1, TRAP1, TREM2, TRIM21, TRIP13, TRMT1L, TXNIP, TYMP, TYSND1, UGT8, UNC5B, UNCX, USP13, USP18, UTP23, VASP, VAV2, VCAN, VKORC1L1, VLDLR, WBP1L, WDFY1, WDR27, WDR36, WDR91, WNT3, ZBTB2, ZBTB47, ZBTB7B, ZNF282, ZNF438, ZNF503, ZNF629
Column: 13059_2014_406_MOESM5_ESM.xls-Supp_Dataset_8-Unnamed_1

Genes (54): ACP3, ACVRL1, ADAMTS5, ALOX5AP, ALPK3, BARX1, CAPG, CAPN2, CD86, CHI3L1, CKB, CYTH4, DLX3, DSC2, EEF1A2, EXOC3, GNG11, GPR84, HAL, HELZ2, HK2, IFI27, IFI35, IQSEC2, IRS1, KCNE3, LRG1, LRP1, NCAM2, OPLAH, OSMR, PARP10, PDLIM4, PLOD1, POLD4, PPFIA4, RNASE1, SAMD9, SASH1, SERPINB8, SHISA5, SLC66A1, SLC8A1, SNX10, SPOCK1, TFEB, TLR2, TMEM47, TNFAIP8, TRIM21, TYMP, UGT8, USP18, WBP1L
Column: 13059_2014_406_MOESM5_ESM.xls-Supp_Dataset_9-SUPPLEMENTARY_DATASET_9_Overlap_56

Genes (55): ACP3, ACVRL1, ADAMTS5, ALOX5AP, ALPK3, BARX1, CAPG, CAPN2, CD86, CHI3L1, CKB, CYTH4, DCANP1, DLX3, DSC2, EEF1A2, EXOC3, GNG11, GPR84, HAL, HELZ2, HK2, IFI27, IFI35, IQSEC2, IRS1, KCNE3, LRG1, LRP1, NCAM2, OPLAH, OSMR, PARP10, PDLIM4, PLOD1, POLD4, PPFIA4, RNASE1, SAMD9, SASH1, SERPINB8, SHISA5, SLC66A1, SLC8A1, SNX10, SPOCK1, TFEB, TLR2, TMEM47, TNFAIP8, TRIM21, TYMP, UGT8, USP18, WBP1L
Column: 13059_2014_406_MOESM5_ESM.xls-Supp_Dataset_9-Unnamed_1

Paper: PMC4165364 (part 2 of 2)
